Paper: PMC3424138
Gene lists read by software from the paper's tables and supplementary files (Rummagene). Names were converted to human gene symbols, whatever the organism studied; row order is not kept.

Column: 1471-2490-12-18.nxml--Gene
Caption: when compared with patients that not recurred (p = 0.003; p = 0.005) (Table **4**)  Relative expression of the genes in the malignant bladder tissue according to recurrenceGenesMMP2MMP9TIMP1TIMP2MMP14RECKIL8
Genes (8): TIMP1, B2M, CXCL8, MMP9, RECK, MMP14, TIMP2, MMP2

Column: 1471-2490-12-18.nxml--Grade_Median_min-max; 1471-2490-12-18.nxml--Unnamed_0
Genes (7): RECK, CXCL8, MMP14, MMP9, MMP2, TIMP1, TIMP2
